Gene lists read by software from the paper's tables and supplementary files (Rummagene). Names were converted to human gene symbols, whatever the organism studied; row order is not kept.

Genes (8): TLR4 TLR1 TLR8 TLR2 TLR7 TLR10 TLR9 TLR6
Column: tacg-3-109.nxml--TLR
Caption: including allergic rhinitis, were stratified by ethnic groups and patient and comparison groups, in **Table 1**  Toll-like receptor single nucleotide polymorphisms significantly associated with allergic diseases including allergic rhinitis from different populationsInheritanceTLR1TLR2TLR4TLR6TLR7TLR8TLR9TLR10

Paper: PMC3681168
